Paper: PMC10973515
Source: Rummagene, which extracts columns of genes from supplementary tables. Genes are given as human symbols even where the study used another organism, and not in the table's order.

Column: 41598_2024_56102_MOESM2_ESM.xlsx-Table_S2_Hypoxia_DEGs-gene_symbol; 41598_2024_56102_MOESM2_ESM.xlsx-Table_S3_RPKM_of_DEGs_only-gene_symbol
Genes (513): PKM, COL27A1, FAM107A, SLC5A9, QPCTL, EPAS1, EGLN3, ARLN, PFKFB4, MYLIP, SMOC1, PLAAT4, CEMIP, CXCL2, RGS9, PPFIA4, CIITA, KIAA2013, TPI1, SLC7A11, KCNK13, TMEM160, UCN2, ZFYVE28, DNER, CAV1, TXNIP, DACH1, DOK3, VEGFA, GDPD3, ARRDC3, CDH5, HPCA, PGK1, LIPA, DPP4, ZNF442, KDM4B, DPYSL4, ASIP, ABCC1, MT-CO3, FRY, HOMEZ, PFKFB3, RARA, ATOH8, MAF, SLC25A27, NFATC4, ESPN, MAP2K6, NFIL3, RASSF7, PLOD2, OASL, INHA, RND1, S1PR1, ZNF395, HS3ST3B1, EMX1, CHPF, SOX21, SCN3B, ANKRD30BL, ANKUB1, YWHAH, POU3F1, FCGR2C, CATSPERD, CFAP276, BNIP3, GADD45B, F12, BHLHE40, FANK1, VLDLR, TLE6, KLF17, LMOD1, TSPAN15, CADPS2, TMEM145, BCL3, ABCA5, ARID5A, PPP2R5B, GADD45G, CCDC148, DNAH6, NKD1, PHF24, SNCAIP, NDRG1, ARID3A, PDE1A, HK2, SYTL2, WDR97, MT-ATP8, LRRC75A, PKDCC, TENT5B, APOE, MAGEL2, EGFL7, RNF19A, BNIP3L, ARK2C, H3C6, RTP4, PAWR, FOSL2, MATN1, KIAA0319, INSIG2, COL4A1, TIE1, KDM4C, HSPA12B, CIMAP3, MT1G, FAHD2B, NRP1, DDO, CREG2, PPP1R3G, FN1, MAPK13, SPNS2, AMPD3, CAPN5, PGAM1, RAB20, PFKP, TAF9B, SULF2, CRYBB1, PMEPA1, SMAD7, LDHA, ENO1, DUSP15, CABP1, JMJD6, KCNJ6, PTPRU, LRRC8B, SORBS2, SCG3, SGPP2, KISS1R, GIMAP2, SH2D5, MT-ND1, MPP2, CENPV, TAC4, SUSD2, APOL6, LOXL3, RNF122, ALKBH5, MYH15, EPS8L2, SMAD6, DKKL1, ARL4A, HEPHL1, MIMS1, PROM1, TNFRSF11B, CTXND1, CLMB, SLC16A3, ENO2, TUBA4A, SLC2A1, CD9, ARL10, CRABP2, MT-CO1, SLC25A36, SEC14L5, CABIN1, HRH3, NOMO1, JUN, FOXN4, AFAP1L1, MYLK, CCDC184, SHROOM3, PARP12, MMP2, FAM81B, ERO1A, MST1, GDPD2, ABCA1, ANGPTL4, SPTBN5, PPL, GRIN2C, AANAT, MATN4, MPI, SH2D4A, LRATD1, JAM2, KDM5B, CYS1, MNMIP1, TMEM229B, HMSD, CA14, TMPRSS5, GADD45A, KCNH1, SLC29A4, IFIH1, ASPH, GPRC5A, PER3, DDX41, RASGRP2, MT-CYB, MYO15B, LIF, EGR1, CALCOCO1, RCN3, FAM110C, PPP1R3C, BTBD17, CFAP44, FKBP9, GGT1, SLC22A1, FOS, RIMBP2, CCN2, KLHL14, SPMIP6, RAB27B, FOXD4, ENO3, COMTD1, NQO1, P4HA1, PLEKHG4B, TFR2, ANKRD37, SCN4B, IGFBP5, EVC, ATP7A, ETS1, TTPA, EFNA3, GALR1, TGFA, NAP1L3, NANOS1, SHISA8, MICALL2, PFKL, SPOCD1, CACNA1H, DUSP6, NEB, CCDC110, IL1RAP, SPRY4, RUNDC3A, USP28, FLNB, PAPPA, ZNF667, CFAP96, MTRFR, UBE2S, HSF4, DNAI3, RAB3A, SSBP3, GPT, DBP, ACAN, MYO7A, STAT5A, LRP1, MGAT3, RPS6KL1, TNIP1, SLC6A8, IL34, CAMSAP3, MCHR1, KLF10, KIRREL3, IER5L, PDZD2, FAM162A, RSRP1, KCTD14, SLC15A3, APLN, PRRT4, GRB14, HDHD5, EGLN1, CEBPD, JAKMIP3, PIM1, SLC4A10, PLOD1, KCNE1, NUDT18, MT-ATP6, PCDH18, DUSP5, OSMR, PIK3CD, ABCA10, CTRC, SLC12A2, C2orf92, CNGA3, AK4, MT-ND2, ALDOA, BET1, OBSL1, MAPK7, BCL2L2, ZSWIM5, PPP1R13L, RNF24, ARRDC4, SIK1, IKBIP, FAM184A, ITPR1, POFUT4, PPARGC1B, CRYBG3, MARCHF1, RSBN1, GBE1, LAMA5, RLF, GALNT18, USP18, NAALAD2, FBXL8, KCNH7, SLC4A3, NAMPT, PPP1R3B, PLIN5, RIMKLA, GPR156, ANO7, PTPRN, SLC7A5, STUM, TPM2, FGF17, HERC6, SLC2A3, TMEM88, PTPRF, PDK1, PDK3, SLC16A14, ADORA2B, COL15A1, DUSP4, OLFML3, HMGA2, ADCY8, PGM1, ANKZF1, CAMKMT, ADM, CHI3L1, GRB10, ARRDC2, TJP1, PCOLCE2, LZTS1, SYNGR3, CTSF, ABCG1, SH2D3A, FHDC1, PTPRD, GNMT, TMEM45A, CBLN3, P3H2, IGFBP3, MT3, STC1, MFSD12, SNCB, ISM2, PPM1K, CREG1, ZNF470, WSB1, ALPL, PAM, CNR1, H2BC5, JAG1, UBE2QL1, BCL2L11, ADAM11, LOXL2, ADHFE1, NOL3, TCAF2, FBN3, MT-ND3, DNAH12, GDPD4, IGFBP2, PPM1J, GPR151, PARVB, RPS6KA6, PTPN18, ANGPTL6, DOC2A, CXCL16, RENBP, CHSY1, PCDH1, DCAF8L2, WDR54, SFXN3, ZNF160, CUTA, MRPL41, MGARP, GYS1, IQGAP2, HAS2, ADAMTS10, SLC37A1, VXN, KCNJ2, NPW, ANKRD24, NHLH1, VGF, GPX3, MT-CO2, SPRY2, PRSS35, SMKR1, ARL2BP, DPY19L2, CLEC2B, OSGIN1, DRC9, WNT7B, RNASEL, HSD11B2, CFAP91, EMID1, PBXIP1, CSGALNACT1, DDIT4, NAGS, CCDC170, AMDHD1, NUMA1, AGT, SERPINI2, CRIP3, KDM6B, CARNS1, SPI1, NR1D2, CPNE9, NARF, CA9, P4HA2, FSIP1, DCDC2, ARHGEF37, NRN1, ABCB11, KDM3A, STC2, PAMR1, USP2, MRO, HPCAL1, LMO1, SEMA5B, EHD2, SPRY1, LOX, BHLHE41, DNAH11, GAPDH, TCP11L2

Column: 41598_2024_56102_MOESM2_ESM.xlsx-Table_S2_Hypoxia_DEGs-gene_symbol_1; 41598_2024_56102_MOESM2_ESM.xlsx-Table_S3_RPKM_of_DEGs_only-gene_symbol_1
Genes (720): ADGRG3, IKBKE, OLFML2B, CLN5, CARNS1, VGLL3, ADRA2C, STC2, COL8A1, ZCCHC12, SNTB1, NUP210L, KCNJ5, IFI6, DDX60, NLRC5, HGF, CSMD1, PDK1, FAM162A, ADGRL2, CCDC178, SLC30A3, EFR3B, TBX5, HRH3, SLC18B1, PBLD, TNFRSF1B, SLC9A2, EGLN1, GJC2, ZMAT4, WIF1, PPP2R2B, NNT, COL27A1, RGS4, VWA1, CNTN2, KCNQ5, HR, ZNF395, ZNF844, EYA2, OSGIN1, SYTL3, CADM2, CHPF, WNT7A, ABCB5, WSB1, LAP3, GBP2, GYS1, IER5L, LGI3, RLF, EPHA5, DHRS3, PGD, MR1, PC, ARHGEF37, FOXB1, PATL2, NES, CFAP96, EPHX1, ZNF441, ACRBP, IFITM2, DOC2A, GAS7, SRPX2, MGAT3, NDRG2, BCL3, SCN7A, RGN, LGR5, YWHAH, HS6ST3, SMIM3, LRRN4CL, SYN2, ZCCHC17, KDM6B, PLIN5, TKTL1, IL21R, KCNJ2, GALC, MYO3A, SLC26A9, GAL3ST2, ABCA1, TIGIT, ZSCAN22, APOBEC3G, TNFRSF25, PKDCC, B2M, SAP30, CPM, FOSL2, ALDH3A2, NKX3-1, MAP1LC3B2, NALF1, BEST3, CA14, ROR1, ZNF559-ZNF177, FH, GALNT8, RHBDL3, SOWAHB, DIAPH2, IQCN, RORA, PID1, CROT, WDFY4, MUSK, ERMARD, LRP2BP, NMI, PRR18, HHIPL1, PSD4, CCDC184, EPAS1, CATSPERD, MROH9, TBC1D3L, PAPLN, GPX3, RASSF2, TICRR, KCNQ3, DSCAML1, GAPDH, DSCAM, NUAK2, NARF, ABCG1, DDO, CALCR, SHISA9, AANAT, CCDC3, ACY3, PARP9, BNIP3, CA4, CACNA1C, MCHR1, SLC37A1, PPARGC1B, ANO6, DRD1, FBXO32, CEL, THBS2, TAFA2, MTARC1, PLOD2, PDE1A, TXK, GRID1, ENO2, PLAAT4, APOE, DNAH14, FIBIN, STARD10, BST1, BHLHE40, ACAN, TRHDE, CKB, CHST7, CP, TCIM, ZBTB34, FHIP1A, P3H2, CDO1, CASP1, CNTF, MRO, CDC42EP1, USP2, STAT1, GAST, IPMK, TM4SF1, PROM1, PDE3A, BEX1, ELMO1, PPFIA4, KISS1R, NRXN3, SPMAP2L, DNASE1, GCLM, UCP2, ARID3A, CXCL12, RGS7, GALNT18, FGF17, SORCS3, CYS1, HIGD1C, GABRA3, PXDNL, PGAM1, TCAF2, TRPC3, TRANK1, STAP2, ZNF442, MT-ND3, PPM1K, CYP27A1, PWWP3B, ARHGAP21, MSI1, RALYL, PDLIM3, TXNIP, PPP1R3B, GPR151, LDHA, ENO1, IGFBP2, PPP1R3G, TBXAS1, HK2, SLC2A3, INHA, SHANK2, HDHD5, FBLL1, KIAA0040, NECAB2, RBM47, CACNG1, MGST2, NRG4, MYORG, TRIM2, TET1, MDK, DDIT4, MTHFD1, MCAM, IFI35, DPP4, RGMA, NUMA1, CARMIL2, CHRNA9, TMEM196, CLDN12, VSTM2L, SLC2A12, GNG11, P4HA1, BNIP3L, BHLHE41, VRK2, GPR37L1, CDH5, THOC7, RASGRP2, RAPGEF4, PKM, ATF7IP, RTP4, TMEM45A, GALNT13, SYBU, FGF14, KDM3A, RNF122, NPTX1, RAB20, IL34, PADI2, ARL4A, GPI, CNRIP1, GUCY1A1, KIAA2013, SMAD7, CA3, FOS, ARPP21, KCNF1, GIMAP2, SLC25A35, WNT7B, RNF24, CADPS, SLC6A8, KCNK3, EPHA2, STAC2, TRAF1, C9orf153, NUDT18, RAB3C, C2orf92, APOL4, SPP1, NKAIN4, TERT, APLN, GJB2, GCNT2, PDK3, RNF220, ANKRD30B, PPM1N, LDLRAD4, SHANK1, CYP26B1, SELENBP1, SEPTIN14, NACA2, MACROD2, TCN2, COL2A1, SAT1, PARP12, ASIC1, LRRC8E, EFCAB3, RASD1, SKOR1, OLFM1, ITGA10, STRA6, ANGPTL4, DOK3, ANKRD12, FAS, ITPR3, CDC42EP4, TPD52, CD96, RAB7B, BCL11B, ZFYVE28, TLCD1, IMMP2L, DPP6, SLC29A4, FIBCD1, CASR, CACNA1H, CDH19, POFUT4, PPP1R3C, TYMP, ERG, CELSR1, ZBTB1, NXPH4, PIK3AP1, VEGFA, FRAS1, EPS8L2, ASCL1, ENOX1, TMEM37, SH3GL3, HAS2, ALDOA, PLSCR1, AK4, IQGAP2, ERICH2, PPFIBP1, CMPK2, ITGB4, ANKRD37, EGFL7, INSIG2, ADGRB3, ALDH5A1, ZNF823, SIRT4, GYPC, PFKFB4, RIMKLA, PHYHIP, TNFAIP2, ARL4C, COL15A1, BRSK2, SLC6A6, CIITA, PLOD1, PRKCH, SLC25A21, ANKRD6, ETV7, MMRN2, ABCC3, DHRS12, PIK3R5, GASK1B, ERMN, FRG1, UPP1, P2RY11, GLUD2, BDH2, B3GNT7, S100A13, KCNC3, KLF10, ERO1A, NR6A1, DNAAF4, NDNF, CD34, MAP7D2, PLA2G3, SMYD3, SLC2A1, CCL2, FOXH1, PHYH, SEZ6L, TMT1B, GNGT1, QPRT, ABTB2, PIM1, SH3BP2, ALDH3B1, DHX58, CAND2, DYNC2I1, IGFBP5, PDE4C, IRX1, SORCS1, RPL5, GADD45B, SYNM, GAD1, H3-5, EFNA3, SMTN, TRIL, A2ML1, LOXHD1, JAKMIP1, ANKZF1, PTH1R, DIPK1C, XIRP2, ADGRF5, SOD3, SLITRK6, PRSS23, RPE65, GBX1, NFIL3, GPD1L, PAK6, SLC6A1, MNMIP1, SREBF1, CALCB, PLXNB3, CCDC110, PITPNC1, NOL3, LTBP2, NAAA, ARHGEF4, CTSS, SEMA5B, CD274, PLXNC1, EMX1, ENTPD2, CLMP, TNR, OLFML2A, GBP1, FLNB, SPHK1, CXCL2, BARX1, ZSWIM5, CRIP3, POU3F4, SYT12, ESPN, NEXMIF, FBXL8, TXNRD1, GALNT14, S1PR1, HECW1, RASSF7, GPR139, NDRG1, AQP6, PTPRD, HSD17B3, TMEM145, FABP7, FLVCR2, KCNN3, OXCT1, PELI1, FAM107A, VSX1, CCNG2, GADD45G, AFAP1L1, CDH3, NAP1L3, PVALEF, RSAD2, CCDC85C, VCAM1, PFKP, MEX3B, CNTNAP5, CXCL3, GBP3, SLCO4A1, CA9, AMER2, MLLT3, COL5A1, PRR5L, MAML2, MYLK, CIMAP1B, LOXL2, TMEM163, RYR3, C2orf72, MT-ATP6, FAM117B, DLX3, TMEM144, PFKFB3, XYLT1, STAT5A, KCNN4, HIC1, KCNN1, INHBB, NPR3, NQO1, SPAG4, PRSS35, GPR39, TCF24, NWD1, TNIP1, VXN, ZNF469, SOCS2, KCNH7, ANGPTL6, CCN2, KDM4C, APOL3, ANKRD24, MAOB, TPI1, HCN2, RAMP1, FBN3, AFAP1, AGT, ACTL8, RIMS4, OGDH, ME1, LGALS3, IL12RB2, TMEM198, KIF26A, C1R, NDST4, NOTUM, FSIP2, CACNB2, SERPINB8, TBX1, SSBP3, DIPK2A, DUSP9, ARHGEF40, CYP4F11, FMNL2, APOL6, ATG9B, SCN4B, FECH, PNMA5, TBR1, TECTB, FAM78B, OBSL1, RIT2, CD38, SNCB, TESMIN, SLC7A5, LMO1, BCL2L2, CATSPERQ, CD180, IFIH1, ARX, AGAP1, ANO7, EGLN3, SFTPC, CEBPD, SLC6A11, XKR8, ARRDC2, GDPD3, SLC1A1, PRELID2, C1S, PRSS3, TMEM150C, MYD88, TTC39A, PLD5, GLDC, CYP27C1, ADM, XG, TRIM47, SMAD6, NADK2, IGFBP3, PDPN, CRISPLD1, MX1, ADGRL4, SPATA18, ZNF804A, PLEKHF1, MYOG, HOPX, ERVH48-1, TOB2, COL1A2, H1-4, HIF3A, PFKL, CAPG, ZSWIM6, HAPLN3, NOMO1, NR2E1, FAM135B, CDH23, CTRC, TEX26, KCNJ16, MT-ATP8, TJP3, CA2, SEC14L5, TREH, VWA5B2, PREX2, POPDC1, TGM2, TFR2, PTPRN, NRN1, ADCYAP1R1, RTL9, ANKRD20A1, KLF15, PGK1, ESRRB, FGD5, KAZN, TOMM40L, PLCB4, ZNF470, MEFV, CLEC19A, CHST6, GABRB2, ATP1A2, RARA, DAPK1, CDKN1A, GULP1, S100B, TMEM88, RCOR2, ARRDC4, RUNDC3B, LRRC8B, G6PD

Column: 41598_2024_56102_MOESM2_ESM.xlsx-Table_S2_Hypoxia_DEGs-gene_symbol_2; 41598_2024_56102_MOESM2_ESM.xlsx-Table_S3_RPKM_of_DEGs_only-gene_symbol_2
Genes (154): WSB1, TPI1, P4HA1, RNF122, EGLN1, RARA, LMO1, GALNT18, TCAF2, PFKP, ARRDC4, PKM, PTPRN, TNIP1, LOXL2, SLC6A8, AANAT, SMAD7, BNIP3, DDIT4, PGK1, TMEM145, INSIG2, IER5L, MGAT3, NUDT18, CEBPD, PDK1, CA9, SSBP3, VEGFA, BCL3, CHPF, RNF24, EPAS1, ANGPTL4, MNMIP1, ZFYVE28, PLOD1, RLF, ARID3A, IGFBP5, LDHA, AK4, ALDOA, SMAD6, MCHR1, ARHGEF37, OBSL1, RAB20, GDPD3, PKDCC, COL27A1, KIAA2013, FGF17, PFKFB4, KDM6B, PGAM1, SLC2A3, FAM162A, AFAP1L1, NOL3, PDK3, IGFBP2, APLN, EFNA3, ENO1, SLC29A4, SNCB, FBN3, PPARGC1B, BHLHE41, PPP1R3B, KDM3A, RASGRP2, DOK3, CCDC184, PPP1R3C, HAS2, TMEM88, ENO2, ANGPTL6, BHLHE40, KLF10, ESPN, ACAN, ZNF395, PROM1, POFUT4, TFR2, ERO1A, TMEM45A, HDHD5, ANKRD37, SLC2A1, SEC14L5, NRN1, HRH3, NARF, PTPRD, ANKZF1, CDH5, PLOD2, PPP1R3G, KISS1R, FLNB, C2orf92, ANO7, CCDC110, ARRDC2, CRIP3, WNT7B, ZNF470, ANKRD24, RASSF7, TXNIP, BNIP3L, GPX3, CACNA1H, PFKL, EPS8L2, DPP4, FBXL8, NDRG1, CIITA, PPFIA4, KDM4C, BCL2L2, ZSWIM5, RIMKLA, STC2, SLC7A5, EGFL7, ADM, COL15A1, YWHAH, GYS1, EGLN3, SEMA5B, NFIL3, IGFBP3, NUMA1, PRSS35, GAPDH, HK2, PFKFB3, DOC2A, FOSL2, P3H2, GADD45B, FOS, CFAP96, INHA, CARNS1

Column: 41598_2024_56102_MOESM2_ESM.xlsx-Table_S2_Hypoxia_DEGs-gene_symbol_3
Genes (312): SLC25A27, DNER, ARRDC3, TUBA4A, FAHD2B, WDR54, KIRREL3, MGARP, FCGR2C, FHDC1, NHLH1, MATN4, PHF24, SLC22A1, DUSP5, GNMT, PPL, FANK1, NEB, MAGEL2, SCN3B, HSPA12B, GDPD4, GDPD2, ASIP, PRRT4, OLFML3, RSRP1, VLDLR, SPI1, CNR1, SCG3, CNGA3, EVC, ADCY8, SLC16A14, MIMS1, LOX, CCDC148, ATOH8, CTSF, USP18, UBE2S, SH2D4A, KDM4B, SYNGR3, FN1, LAMA5, TTPA, ITPR1, ETS1, SPMIP6, CREG2, MT-CYB, H3C6, DNAH11, MAPK13, PBXIP1, HPCA, KLHL14, PAWR, F12, GBE1, SNCAIP, CTXND1, CHI3L1, FAM110C, TCP11L2, ANKUB1, HPCAL1, PARVB, PLEKHG4B, CAPN5, NFATC4, SSBP3, BET1, COMTD1, GADD45A, TSPAN15, TMEM229B, PTPN18, FSIP1, ENO3, BCL2L11, JAM2, SPOCD1, CRABP2, ABCA5, ZNF667, LRP1, ADHFE1, RCN3, DKKL1, LZTS1, SLC4A3, PER3, CFAP91, NKD1, SPRY1, CRYBG3, PTPRU, WDR97, ABCB11, ALPL, RPS6KL1, OSMR, STC1, DPYSL4, EMID1, MT-CO3, TAC4, SFXN3, DCDC2, SPRY4, CIMAP3, MFSD12, SLC5A9, JMJD6, SH2D5, RND1, RIMBP2, MAPK7, SMOC1, CAMSAP3, MT1G, KCNH1, VGF, FRY, SLC25A36, DNAH12, RAB3A, MT-ND2, CENPV, RGS9, ATP7A, CPNE9, UCN2, RPS6KA6, SOX21, GPRC5A, TJP1, PCOLCE2, BTBD17, MT3, CAMKMT, ARK2C, MT-ND1, PCDH18, CHSY1, SYTL2, ARL10, KCNK13, GRB14, COL4A1, SLC12A2, CCDC170, SPNS2, ADAM11, TPM2, CREG1, SERPINI2, SLC15A3, MT-CO1, LRATD1, PCDH1, ANKRD30BL, TNFRSF11B, FAM184A, NAGS, DUSP4, CLMB, HMSD, SLC7A11, FOXD4, CLEC2B, FOXN4, MAF, CUTA, SULF2, FKBP9, LIF, GRIN2C, MYLIP, SGPP2, HOMEZ, P4HA2, ADAMTS10, HSD11B2, LIPA, HEPHL1, SLC4A10, CD9, CBLN3, NPW, HSF4, USP28, ABCA10, JAG1, PPP1R13L, POU3F1, SPRY2, GPT, AMPD3, DUSP15, EHD2, JAKMIP3, CAV1, DUSP6, SIK1, TLE6, TENT5B, DDX41, KCNE1, NR1D2, RNF19A, SLC16A3, SUSD2, DRC9, HERC6, ISM2, UBE2QL1, ARID5A, MPP2, MT-CO2, NRP1, H2BC5, DPY19L2, MRPL41, RSBN1, ZNF160, DNAH6, RAB27B, ABCC1, PAPPA, JUN, MST1, CADPS2, SMKR1, CALCOCO1, CRYBB1, SPTBN5, MICALL2, LMOD1, DBP, CABP1, RUNDC3A, IL1RAP, QPCTL, NAMPT, AMDHD1, PGM1, ADORA2B, GGT1, FAM81B, DNAI3, TIE1, MARCHF1, HMGA2, GPR156, RENBP, MTRFR, CABIN1, ARL2BP, PIK3CD, DACH1, PDZD2, LRRC75A, PAMR1, KCTD14, EGR1, ALKBH5, LOXL3, TMEM160, CXCL16, CFAP44, MYH15, TMPRSS5, GRB10, PPM1J, PMEPA1, CSGALNACT1, SHISA8, SHROOM3, MPI, KLF17, DCAF8L2, NAALAD2, HS3ST3B1, CFAP276, MYO15B, MATN1, ASPH, TAF9B, STUM, NANOS1, PTPRF, GALR1, OASL, MAP2K6, MMP2, KDM5B, SH2D3A, KIAA0319, IKBIP, CEMIP, PPP2R5B, RNASEL, KCNJ6, MYO7A, TGFA, ARLN, PAM

Column: 41598_2024_56102_MOESM2_ESM.xlsx-Table_S2_Hypoxia_DEGs-gene_symbol_4
Genes (519): GBP3, PVALEF, SPMAP2L, NALF1, MEFV, TJP3, ACY3, DPP6, PITPNC1, PTH1R, NOTUM, KCNK3, CNRIP1, DAPK1, ITGA10, VCAM1, FRG1, THOC7, LDLRAD4, SPHK1, KCNN1, TMEM163, GAL3ST2, TMEM196, FAM78B, ATG9B, SOCS2, SOD3, BRSK2, LRRC8E, SNTB1, PDE3A, TMT1B, SLC26A9, ENOX1, CATSPERQ, MROH9, ATP1A2, NRG4, HIC1, CEL, FIBCD1, MX1, BARX1, ROR1, NR6A1, LRRN4CL, MEX3B, NAAA, SOWAHB, ADGRG3, CDC42EP4, LTBP2, GJB2, XG, ERMARD, CDKN1A, RASSF2, PPP2R2B, TXK, GABRB2, HSD17B3, TNFRSF25, FIBIN, KCNQ3, DSCAML1, STAP2, HHIPL1, SRPX2, RAB3C, SEZ6L, ALDH5A1, ETV7, KIAA0040, CA4, ATF7IP, PDLIM3, TESMIN, FLVCR2, PHYHIP, LAP3, GUCY1A1, SMIM3, ASCL1, TCF24, NACA2, PRELID2, HR, NXPH4, TLCD1, GABRA3, VGLL3, GPI, GYPC, ADCYAP1R1, TECTB, LOXHD1, SEPTIN14, KCNF1, GLUD2, TXNRD1, IFI35, ERMN, CHRNA9, NDRG2, CADM2, PRSS3, TMEM150C, IL12RB2, CACNB2, CNTNAP5, LGR5, BST1, CRISPLD1, GPR139, GAD1, FGF14, COL1A2, PLXNC1, ADGRB3, PWWP3B, ADRA2C, UPP1, SORCS3, SLC1A1, KCNN3, STAC2, IFI6, DLX3, TNR, EPHA2, KCNC3, ZNF469, NKX3-1, PLXNB3, SERPINB8, ARL4C, WIF1, NECAB2, IRX1, SKOR1, PDE4C, ABCC3, SMYD3, PLSCR1, SLC18B1, TBX1, ABTB2, PLEKHF1, VWA1, PADI2, RIMS4, FABP7, CPM, TRIM47, ANKRD12, CD34, TRAF1, MSI1, MYD88, CA3, TIGIT, MYORG, ERICH2, SLC6A11, CTSS, GASK1B, FH, SELENBP1, RALYL, FAM117B, B3GNT7, CNTF, GAS7, ARX, PSD4, SPATA18, APOL4, NADK2, THBS2, TPD52, NR2E1, PARP9, KIF26A, GBP1, VSX1, ADGRF5, DNASE1, TMEM198, MR1, FMNL2, G6PD, COL2A1, COL8A1, DNAAF4, AMER2, PATL2, XIRP2, KCNN4, MAOB, DSCAM, CADPS, MTARC1, PXDNL, NRXN3, H3-5, CKB, CASR, CD96, TKTL1, CCDC178, ACRBP, BEX1, MDK, TMEM37, S100B, GULP1, MYO3A, NUP210L, TREH, NPTX1, SFTPC, RPE65, SPAG4, VSTM2L, GAST, PIK3AP1, SYT12, FGD5, SLC30A3, TMEM144, SAT1, ZNF559-ZNF177, RPL5, MCAM, KAZN, CYP27A1, PDPN, CSMD1, ME1, APOBEC3G, EFR3B, CD180, ALDH3B1, GNGT1, MACROD2, SLC2A12, TEX26, DHX58, TNFRSF1B, ZCCHC17, CYP26B1, PNMA5, QPRT, TICRR, RAMP1, ANKRD20A1, JAKMIP1, TCN2, GBP2, PIK3R5, LRP2BP, SREBF1, NPR3, CYP4F11, ZMAT4, CALCB, PRKCH, PRSS23, CACNG1, CD38, TRIL, FOXB1, GALC, TGM2, CNTN2, APOL3, SHISA9, TOB2, PID1, ITPR3, FRAS1, NDST4, CELSR1, GALNT13, GLDC, AGAP1, SLC25A21, TTC39A, ARHGEF4, TRANK1, COL5A1, ARPP21, SLC6A6, PC, TYMP, CHST7, ERVH48-1, RSAD2, SIRT4, WNT7A, ZNF804A, MLLT3, VWA5B2, XKR8, ERG, NUAK2, FSIP2, CYP27C1, CARMIL2, SYN2, AQP6, GPR39, EFCAB3, DRD1, GALNT8, HIGD1C, ABCB5, TBC1D3L, RGMA, BEST3, NWD1, RTL9, CDH19, DIAPH2, SYTL3, MAML2, ZNF844, RGN, CLN5, ADGRL4, PPM1N, MYOG, KCNJ16, CROT, CDH23, KCNJ5, PGD, INHBB, PLD5, ITGB4, TCIM, PRR5L, IL21R, SLC25A35, SMTN, DUSP9, ADGRL2, C2orf72, CDC42EP1, NES, FAM135B, EPHA5, ZNF441, CXCL12, GJC2, KLF15, CHST6, OXCT1, RORA, ASIC1, TBX5, SLC6A1, MAP7D2, PHYH, SPP1, CXCL3, LGALS3, IKBKE, WDFY4, PAK6, HS6ST3, CLMP, AFAP1, ZCCHC12, GPR37L1, RCOR2, PREX2, TBXAS1, POPDC1, SHANK2, TRIM2, NNT, HCN2, STAT1, OLFML2A, ANKRD6, ACTL8, FECH, OLFM1, UCP2, HIF3A, STARD10, CAND2, C1S, DIPK2A, BDH2, RHBDL3, HGF, TNFAIP2, ZBTB1, PLCB4, SYNM, FBLL1, PAPLN, ZBTB34, NLRC5, ZNF823, TRPC3, XYLT1, CALCR, RAB7B, ALDH3A2, ARHGEF40, SYBU, PLA2G3, SAP30, PPFIBP1, TET1, SORCS1, IFITM2, HAPLN3, NMI, C9orf153, IMMP2L, PRR18, RNF220, RIT2, MAP1LC3B2, CMPK2, ZSWIM6, CA2, BCL11B, DHRS3, TERT, KCNQ5, CASP1, CIMAP1B, ELMO1, ARHGAP21, GCLM, CDO1, CCNG2, FHIP1A, FAS, CCDC85C, HOPX, C1R, TAFA2, MUSK, IPMK, POU3F4, SLITRK6, DYNC2I1, CAPG, B2M, EPHX1, NDNF, TOMM40L, GPD1L, SCN7A, SH3BP2, RAPGEF4, A2ML1, OLFML2B, SHANK1, S100A13, RGS4, GALNT14, CLEC19A, PBLD, DNAH14, CACNA1C, CCL2, RYR3, CP, PELI1, SH3GL3, ZSCAN22, NEXMIF, NKAIN4, VRK2, TBR1, DIPK1C, CCDC3, MGST2, MTHFD1, LGI3, SLC9A2, GRID1, TRHDE, RGS7, RBM47, CLDN12, ANO6, CDH3, GBX1, RASD1, P2RY11, SLCO4A1, IQCN, DHRS12, H1-4, HECW1, EYA2, ENTPD2, CD274, ANKRD30B, ESRRB, RUNDC3B, DDX60, FBXO32, OGDH, FOXH1, GCNT2, STRA6, TM4SF1, MMRN2, GNG11

Column: 41598_2024_56102_MOESM2_ESM.xlsx-Table_S5_Gene_signatures-CA9
Genes (153): NOL3, COL27A1, BCL2L2, NDRG1, CARNS1, EFNA3, ESPN, RNF122, ACAN, BNIP3, TPI1, NFIL3, PLOD1, AFAP1L1, SEMA5B, SLC7A5, RASSF7, KIAA2013, ARRDC2, DDIT4, FAM162A, ARRDC4, ADM, EGLN1, ENO1, ZNF470, SLC29A4, P4HA1, BHLHE41, ARHGEF37, PFKP, LDHA, ANGPTL6, PGK1, SLC2A3, HAS2, BHLHE40, NRN1, NUMA1, HDHD5, IGFBP3, GADD45B, P3H2, PDK3, C2orf92, ANGPTL4, GPX3, ALDOA, STC2, PFKL, MGAT3, PGAM1, RNF24, EPAS1, GYS1, KISS1R, ZSWIM5, EPS8L2, RLF, CIITA, CRIP3, WNT7B, ANO7, FBN3, CDH5, OBSL1, PTPRN, SSBP3, EGFL7, KDM3A, CACNA1H, KLF10, PKDCC, ARID3A, PRSS35, SLC6A8, CFAP96, MCHR1, SNCB, GAPDH, PPARGC1B, TFR2, FOS, PKM, LMO1, BNIP3L, RAB20, DOC2A, PFKFB3, NUDT18, RASGRP2, PPP1R3G, BCL3, VEGFA, SEC14L5, ZFYVE28, WSB1, TXNIP, MNMIP1, PLOD2, FOSL2, TMEM145, ANKRD37, DOK3, AK4, YWHAH, HRH3, IER5L, SMAD7, TCAF2, FGF17, NARF, POFUT4, INHA, ERO1A, TMEM45A, TNIP1, RIMKLA, SLC2A1, TMEM88, PROM1, CCDC110, KDM4C, HK2, SMAD6, ENO2, ANKRD24, DPP4, ANKZF1, PFKFB4, LOXL2, CCDC184, PPP1R3B, GALNT18, APLN, INSIG2, RARA, IGFBP5, PTPRD, FBXL8, ZNF395, CHPF, CEBPD, GDPD3, KDM6B, PDK1, COL15A1, AANAT, PPP1R3C, PPFIA4, FLNB, EGLN3, IGFBP2

Column: 41598_2024_56102_MOESM2_ESM.xlsx-Table_S5_Gene_signatures-ACKR3
Genes (199): PRKCA, TIPARP, RBPJ, GRHPR, LOX, KDM3A, CXCR4, ENO3, SDC4, DDIT3, AKAP12, FBP1, ERRFI1, RRAGD, TGM2, PFKP, MT1E, GALK1, PPP1R3C, MT2A, WSB1, GPC4, BNIP3L, PIM1, GCK, HDLBP, CAVIN3, COL5A1, JMJD6, NAGK, NDRG1, LARGE1, CCNG2, FAM162A, EDN2, CDKN1A, CDKN1B, SDC3, RORA, PGF, CASP6, AK4, PRDX5, UGP2, PGM2, BRS3, GPC3, PKP1, CCN5, CHST2, NDST1, HK1, ADM, PFKFB3, NOCT, STBD1, DTNA, SCARB1, SAP30, EXT1, PFKL, PNRC1, TPI1, KLF6, NEDD4L, ALDOA, CAVIN1, MXI1, GAA, ALDOB, LXN, HS3ST1, DPYSL4, ZFP36, DCN, B3GALT6, CA12, PCK1, MAP3K1, KLHL24, INHA, FOXO3, PPARGC1A, P4HA1, PAM, KDELR3, TGFBI, EFNA1, XPNPEP1, CCN2, TPD52, PDK1, VLDLR, LDHA, GAPDH, ATF3, SLC25A1, GYS1, HACL2, SLC37A4, HOXB9, KLF7, LDHC, PGK1, MAFF, PLAC8, ADORA2B, IGFBP3, HK2, TNFAIP3, VEGFA, SULT2B1, BTG1, SRPX, CP, CAV1, SERPINE1, BCL2, GAPDHS, F3, HAS1, HSPA5, NCAN, ALDOC, PKLR, NFIL3, ATP7A, VHL, HEXA, PGAM2, DUSP1, DDIT4, CSRP2, EGFR, PDK3, BHLHE40, STC2, ANKZF1, PGM1, ZNF292, PLAUR, TPST2, LALBA, AMPD3, BGN, EFNA3, GCNT2, FOSL2, IDS, ISG20, CDKN1C, ANXA2, TGFB3, IL6, NDST2, GPI, PPP1R15A, TMEM45A, PPFIA4, S100A4, MIF, FOS, TKTL1, JUN, GPC1, P4HA2, B4GALNT2, BCAN, PHKG1, PYGM, PDGFB, CCN1, ENO2, MYH9, SLC2A1, TPBG, KIF5A, SLC2A5, SLC2A3, IER3, CHST3, ANGPTL4, IGFBP1, SLC6A6, ETS1, GBE1, PLIN2, SELENBP1, SDC2, TES, SIAH2, NR3C1, HMOX1, GLRX, ERO1A, IRS2, STC1, CITED2, ENO1

Column: 41598_2024_56102_MOESM2_ESM.xlsx-Table_S5_Gene_signatures-ADM
Genes (43): KCTD11, NPEPPS, SCD, ZNF395, ANGPTL4, P4HA1, DDIT4, ALDOA, ENO1, HERC3, MXI1, PLOD2, NCKIPSD, AK4, TNIP1, RBPJ, STC2, DENND1A, EGLN1, PGK1, SEMA4B, LONP1, POFUT4, CTDSP1, SLC2A1, GBE1, KDM4C, PFKFB4, PDLIM2, BNIP3L, KDM4B, PNRC1, SAP30, GPI, SLC16A3, PGAM1, HK2, ESYT2, PKM, NDRG1, KDM3A, BHLHE40, LDHA

Column: 41598_2024_56102_MOESM2_ESM.xlsx-Table_S5_Gene_signatures-HILPDA
Genes (48): HSPA9, P4HA1, ERO1A, AKAP12, PLOD2, CDKN1A, BNIP3, NDRG1, SLC2A3, SLC6A6, ANXA2, NRN1, GDF15, SLC39A14, FTL, PFKP, SERTAD1, ADM, EGLN3, LGALS3, VIM, PPP1R15A, TRIB3, ATF3, HERPUD1, BNIP3L, HSPA5, WARS1, NAMPT, IGFBP3, RPL21, GOLT1B, SLC2A1, EPAS1, ASNS, MT1X, INSIG2, XPOT, UFM1, GBE1, CA9, LDHA, ANGPTL4, SQSTM1, DDIT3, DNAJB9, ENO2, TRAM1

Column: 41598_2024_56102_MOESM2_ESM.xlsx-Table_S5_Gene_signatures-CHI3L1
Genes (49): C3, MT1X, NPC2, TAGLN2, S100A11, TNFRSF1A, FN1, ACTN1, SPP1, SERPINE1, LGALS3, IGFBP7, ANXA2, MT1E, PLP2, CLIC4, CTSB, EFEMP1, RCAN1, TIMP1, TCIM, APOE, S100A16, ANXA1, NNMT, MGP, EMP1, SERPINA3, WWTR1, C1R, LGALS1, IFITM3, MGST1, S100A10, TUBA1C, C1S, CD44, MT2A, GFPT2, VIM, NAMPT, GSN, SOD2, GJA1, CLIC1, EMP3, A2M, SERPING1, PRDX6

Column: 41598_2024_56102_MOESM2_ESM.xlsx-Table_S5_Gene_signatures-CST3
Genes (38): TMT1B, RAB31, F3, GATM, ATP1A2, RAMP1, HOPX, PCDHGC3, S100A16, GPM6B, HEPN1, TTYH1, PLPP3, EDNRB, PTPRZ1, PMP2, SPARC, SPARCL1, PLTP, GFAP, S100B, FABP7, AQP4, SLC1A3, HEY1, BCAN, AGT, ANXA5, DBI, CLU, NDRG2, PMP22, ATP1B2, TSPAN7, MLC1, MT3, PON2, PRCP

Column: 41598_2024_56102_MOESM2_ESM.xlsx-Table_S5_Gene_signatures-BCAN
Genes (48): GPR37L1, EPB41L2, TNS3, CNTN1, VCAN, TTYH1, FABP5, ALCAM, FIBIN, SIRT2, PLP1, CA10, PLAAT1, LHFPL3, PACC1, SCRG1, PSAT1, PTPRZ1, PLLP, FXYD6, CNP, OLIG1, PGRMC1, CADM2, LIMA1, RAB31, SCD5, TNR, NKAIN4, PMP2, PHYHIPL, P2RX7, LMF1, OMG, RTKN, BCAS1, NLGN3, GPM6B, THY1, PCDHGC3, SERINC5, APOD, NEU4, PLPPR1, GPR17, FGF12, RNF13, DBI

Column: 41598_2024_56102_MOESM2_ESM.xlsx-Table_S5_Gene_signatures-DLL3
Genes (49): PCBP4, TNR, MARCKSL1, DLL1, SERINC5, DBN1, NPPA, TAGLN3, PFN2, ELMO1, STMN1, TUBB3, TCF12, GRIK2, AMOTL2, CD24, JPT1, SHD, BTG2, SEZ6, SCG3, ETV1, LMF1, SOX4, MLLT11, HIP1, LRRN1, BCAN, MEST, MAP2, TSPAN13, ASCL1, SEZ6L, PTPRS, OLIG1, FXYD6, GLCCI1, TUBA1A, MYT1, HES6, ADGRG1, NXPH1, DCX, NEU4, ABAT, SOX11, CHD7, ELAVL4, BEX1

Column: 41598_2024_56102_MOESM2_ESM.xlsx-Table_S5_Gene_signatures-STMN2
Genes (45): STMN4, CD24, CRABP1, STMN1, NFIB, PAK3, PKIA, DDAH2, SEPTIN3, DBN1, TUBB3, DYNC1I1, CD200, RND3, DPYSL5, SNAP25, BLCAP, NSG1, LBH, NFIX, NDRG4, FNBP1L, NREP, ELAVL4, SOX4, ENO2, SOX11, KIF5C, MLLT11, RBFOX2, TUBB2A, ATP1B1, DPYSL3, NSG2, IGFBPL1, TAGLN3, GNG3, DCX, DLX5, UCHL1, JPT1, MAP1B, CEP170, KIF5A, TCF4
